Paper: PMC4662622
Gene lists read by software from the paper's tables and supplementary files (Rummagene). Names were converted to human gene symbols, whatever the organism studied; row order is not kept.

Column: v1.xml-Table_1-Gene
Genes (11): APOE, COQ2, EIF2AK3, GBA1, KIF13B, MAPT, MOBP, SCARB2, SNCA, SOS1, STX6
